Source: Rummagene, which extracts columns of genes from supplementary tables. Genes are given as human symbols even where the study used another organism, and not in the table's order.

Genes (9): BAG6 C2 C3 C4A C5 C6orf47 GPANK1 PRB3 RLN2
Column: nutrients-16-02175.nxml-Table_1-Individual_ID

Paper: PMC11280067
